Paper: PMC2585075
Source: Rummagene, which extracts columns of genes from supplementary tables. Genes are given as human symbols even where the study used another organism, and not in the table's order.

Column: 1471-244X-8-87-S1.csv--Gene_symbol
Caption: changes and p-values for all genes. Most genes showed small fold changes (less than **1**)  Additional file 1A list of transcripts that shows significant regulation in the cross-study analysis of psychosis (p < 0.001)  Click here for file
Genes (91): JUN, EIF4E, TSSK6, SLC16A1, VEGFA, NR4A2, EDNRA, GTF3C1, EIF1, NR3C1, CORT, TXNIP, RPS2, N4BP2L2, ZNF385B, EIF3C, TRMT5, MAGED4, RPL17, APC, DDR1, MYO3B, VAMP3, MT1F, SLC2A3, TRB, WNT10A, TRIM50, HM13, CASP1, ARPP19, SCMH1, DGCR8, DHCR7, PCDHB14, NSUN5, FRZB, JARID2, CPNE3, TAGAP, KCTD2, SEC14L1, FAM107A, CXXC1, CLN5, WHRN, TNFSF13, DNAH6, POLR2G, ATP2C1, FADS3, KCNH3, H3-3B, DHRS3, BTG2, MT1X, BIN1, NRP2, SLC14A1, LAMP2, TBCB, RHEB, SIDT2, MAN2A1, RPL4, RPL13A, TBX3, RARRES1, PILRB, BRD1, HMGCS1, ACTG1, SNX3, IP6K2, CTNND2, UNG, CDK10, SULT1A3, ZEB1, PLAUR, EEF1G, RPS4X, PLPP3, FTH1, RPLP0, NREP, RBM10, CABIN1, MRAP, THEMIS2, ARPC2
